Paper: PMC4460072
Gene lists read by software from the paper's tables and supplementary files (Rummagene). Names were converted to human gene symbols, whatever the organism studied; row order is not kept.

Column: pone.0128934.s003.docx-0-Annealing_temperature_C
Caption: of the primers used to amplify the housekeeping and selected genes are presented in **S2 Table**  Conditions for amplification of the genes selected to perform RT-qPCR validation of microarray results.Primer sequences and annealing temperatures are reported for each gene.(DOCX)  Click here for additional data file
Genes (14): B2M, B3GNT7, CXCL2, DHCR7, FADS1, HMGCR, HMGCS1, KCNK3, MMP3, MSMO1, MUCL1, RHOB, S1PR2, SEPTIN11

Column: pone.0128934.s004.docx-0-Symbol
Caption: showed log2 fold expression change values between 1.5 and 3.01 (Fig 1a and 1b, **S3 Table**)  Differentially expressed genes identified by microarray assays.The 218 genes with differential expression between non-infected macrophages and those infected with Leishmania braziliensis are shown. They present log2 fold expression greater than 1.5 or less than -1.5, with p < 0.05.(DOCX)  Click here for additional data file
Genes (171): ACTR1A, ADGRE1, ALDH18A1, ANAPC16, APOBEC3C, APOBR, APOL6, AQP9, ATP8B4, B3GNT7, BACC1, BAHCC1, BCL7B, C1QL2, C2CD5, C9orf85, CARNMT1, CCNB1IP1, CCNB2, CCNT1, CDKN1B, CHRM1, CISD2, COG3, COG6, CRIP1, CSF1R, CWF19L2, CXCL2, DCTN2, DDX50, DHCR7, DHDDS, DIABLO, DLST, DMAC1, ELP2, ERG28, FADS1, FADS2, FERRY3, FGFBP2, FITM2, FN1, FOXL2, GEMIN7, GPCPD1, GPR139, GPR180, H1-1, H2AC16, HDGFL1, HMCES, HMGCR, HMGCS1, IFT52, IFT74, IL18, IMPACT, INO80C, ITGA3, KAT5, KAT6B, KCNE3, KCNE4, KCNK3, KDM4C, KLHDC2, KRTAP6-3, LCE3A, LHFPL3, LHFPL4, LRRFIP1, MASTL, MDP1, MEGF8, MINDY2, MINDY3, MMP2, MMP3, MNDA, MOGAT2, MS4A4A, MSANTD4, MSMO1, MT1G, MT3, MUCL1, MYCN, NAPB, NAT10, NCF4, NCR1, NFX1, NOB1, OR4A5, OR52M1, OSER1, OSGEP, PAN3, PBLD, PCID2, PCOLCE2, PCSK1N, PFN4, PIH1D1, PIMREG, PIR, PLEKHA1, PLEKHF2, POLI, PROKR1, PSD3, PSME2, RBM43, RGS2, RHOB, RNF185, ROGDI, RPLP0, RPP38, RPS11, RSF1, S100B, S1PR2, SC5D, SCFD1, SCFD2, SEC23A, SEPTIN11, SIGLEC11, SIRT2, SLC25A16, SLC29A1, SLC39A8, SLFN5, SMG9, SNUPN, STARD4, STAT2, STC1, SYNGR2, TAGLN3, TASL, TCEAL7, TCEANC, TCF25, TDP1, TEX9, TGDS, TKTL2, TMEM145, TMEM208, TMEM45A, TMEM52B, TPP1, TRAPPC4, TRIM21, TRUB1, TTC39C, TUBB2B, TXNIP, UFSP2, VCPKMT, VIPAS39, WNT7B, ZBED5, ZBTB41, ZFC3H1, ZNF25, ZNF460
